Paper: PMC5681274
Source: Rummagene, which extracts columns of genes from supplementary tables. Genes are given as human symbols even where the study used another organism, and not in the table's order.

Column: mmc2.xlsx-Table_S6-Unnamed_1
Genes (63): SDHA STRADB PDHA1 STK11 PRKAG1 PRKAA2 ACADM PC CPT1A PRKAG2 ACO1 OGDHL ECHS1 CYCS PRKAB2 FH PRKAB1 DLD PRKAG3 UQCRC1 GPD2 PCK1 ACO2 MDH2 STRADA SUCLG2 CPT1B SUCLA2 CAB39 DLST SDHD IDH2 ACLY IDH3A DLAT CPT2 ATP5F1A HADHB IDH3B CAB39L NDUFA1 ACACB PDHA2 BDH2 PPARD PPARA IDH3G PDHB SDHC ACADVL ACADS SDHB IDH1 MDH1 PCK2 SLC25A20 ACSL1 SLC25A4 ECH1 PRKAA1 OGDH CS SUCLG1

Column: mmc1.docx-1-Gene
Genes (12): PRKAA2 PRKAB2 ACTB ACACB CPT1A PRKAA1 SDHC PRKAG1 GAPDH PRKAB1 PRKAG2 PRKAG3

Column: mmc1.docx-3-Gene_Symbol
Genes (65): DLST ACO1 OGDHL GPD2 DLAT ATP5F1A PPARD IDH1 ACADM IDH3A ACADVL BDH2 DLD NDUFA1 MDH2 SDHA PDHA1 PC CYCS SDHB ECHS1 MDH1 PRKAB2 SDHD PDHB ACSL1 ECH1 SLC25A4 PCK2 OGDH MT-CO1 PPARA CAB39L SDHC PRKAG2 SLC25A6 SUCLA2 PRKAB1 CPT1A CPT1B IDH3G PRKAA1 PRKAG3 SUCLG1 HADHB IDH3B CPT2 SUCLG2 PCK1 PDHA2 CAB39 CS STRADA PRKAA2 ACACB ACO2 UQCRC1 SLC25A20 IDH2 STK11 PRKAG1 FH STRADB ACADS ACLY
